Paper: PMC13816473
Source: Rummagene, which extracts columns of genes from supplementary tables. Genes are given as human symbols even where the study used another organism, and not in the table's order.

Column: IID3-14-e70636-s007.xlsx-Table_S1-Gene; IID3-14-e70636-s007.xlsx-Table_S2A-Gene; IID3-14-e70636-s007.xlsx-Table_S2C-Gene
Genes (40): HDAC11 TNF TYMP LCN2 VDR MMP9 LTF CHIT1 PIK3CG TYMS MGAM IGF1R PADI4 PTGS2 ITK MAPK8 F7 KIT CBS CTSG CA4 APOA2 ZAP70 PYGL HDAC10 ABCB1 TPH1 MMP8 RNASE3 TREM1 ELANE PNP ABO ESR1 MMP1 ANG CDA DPP4 NAMPT PPARG

Column: IID3-14-e70636-s007.xlsx-Table_S3-Gene
Genes (15): CHIT1 MGAM CA4 LTF MMP9 ABCB1 TYMS PTGS2 PNP NAMPT CBS ZAP70 MMP8 ITK CDA

Column: IID3-14-e70636-s007.xlsx-Table_S4-Gene
Genes (12): MMP9 ITK ABCB1 PNP CBS CHIT1 PTGS2 CDA TYMS NAMPT MGAM ZAP70

Column: IID3-14-e70636-s007.xlsx-Table_S7D-Gene
Genes (28): GZMK FCGR3A GZMB GNLY MS4A1 TYMS CD3E LST1 FGFBP2 IFI44L GPR183 TCF7 LEF1 CD3D PTGS2 IFIT1 LYZ CD8B MX1 NKG7 MKI67 PRF1 IL7R ISG15 CXCR3 CD8A SELL CCR7
